Paper: PMC5124940
Gene lists read by software from the paper's tables and supplementary files (Rummagene). Names were converted to human gene symbols, whatever the organism studied; row order is not kept.

Column: srep37924.nxml--Gene
Caption: in a coding region of a gene (5 SNPs, p < 1.0 × 10−4) (**Table 2**)  Selected SNPs from the pooled GWAS comparing responders and non-responders at 6 months ranibuzimab treatment and validation results using an independent genotyping technique in the Melbourne discovery cohortP ValueOR52B4LOC100287225LEPRCLINT1CNTN3PTGESN4BP2TWISTNBCOLEC12SEPP1GALNTL4ABHD10PRSS16LAMB3LOC100500938GABBR2GRM7RAB3CLOC339788LIMS2SMARCA2CNOT6LRBMS3GRIP2C12orf37NTMATG2BC14orf64ROBO2TP53AIP1DACH1PDZRN3ABCB1AMACRTRPM1MYO5BDOCK8
Genes (32): ABCB1 ABHD10 AMACR ATG2B CLINT1 CNOT6L CNTN3 COLEC12 DACH1 DOCK8 GABBR2 GALNT18 GRIP2 GRM7 LAMB3 LEPR LIMS2 MYO5B N4BP2 NTM OR52B4 PDZRN3 POLR1F PRSS16 PTGES RAB3C RBMS3 ROBO2 SELENOP SMARCA2 TP53AIP1 TRPM1
